Gene lists read by software from the paper's tables and supplementary files (Rummagene). Names were converted to human gene symbols, whatever the organism studied; row order is not kept.

Genes (9): AR, ENO1, ORAI1, ORAI2, ORAI3, SLC8A1, STIM1, STIM2, TRPC1
Column: main.nxml--Table_2
Caption: **Table 2**  PCR primers. The primers used for the generation of the outlined data are listed with gene name, full name and forward and reverse primersGeneARCaV1.3ENO1NCX1ORAI1ORAI2ORAI3STIM1STIM2TRPC1

Paper: PMC9046638
